Gene lists read by software from the paper's tables and supplementary files (Rummagene). Names were converted to human gene symbols, whatever the organism studied; row order is not kept.

Genes (1729): ACTR1B DNAH9 APOA1 PRPF38B NELFCD STXBP6 THOC5 PDCD6IP CTCF DYNC1I2 SMARCA2 MUCL1 NELFA SLC6A1 CCNL1 ZNF512 FTSJ3 ARHGAP1 FKBP1A PKM CWC27 PSMC6 SCRN1 TEX10 SENP3 CLTB KPNA3 PTPA ILKAP MRI1 ANP32A PRPF40B FUBP1 ST13 SLC25A31 FKBP4 USP11 RFC1 HNRNPH1 SS18L1 TLK1 RUVBL1 ACBD3 ZNF638 ERMN RANBP9 BCAN BLVRB UBA1 TSLIG2 COX7A2 CPNE6 PEBP1 RUVBL2 ATP2B4 NDRG3 MECP2 DSTN CPSF2 TTC33 SLC3A2 LLGL1 RUFY3 TMPO UPF1 YWHAH DNAJB6 CSE1L RPL10A PRKACB ISY1-RAB43 BAP1 GLUD1 MLEC TUBB CSTF2 ATP6V0A1 CCT7 HNRNPU MYBBP1A SNCA ELOB FHL1 NAT10 POLR2E OPALIN ZDBF2 KPNB1 TP53BP1 DCAF13 CNTNAP1 KHDRBS3 GTF2B LSM14B GDI1 RPS26 GAPDH HTATSF1 DYNLRB1 OTUB1 ABCA2 CPSF3 PGAM1 RAD21 HNRNPH3 NONO COMT SLC9C2 PRKAR1A ACO2 CA2 CLNS1A GNAI1 ATG3 DGKI KBTBD11 TUBB4B NEIL2 SYNJ1 CPEB2 RANGAP1 FAF2 LRP2 PCGF2 CALU NUP88 MAP4K4 COL1A1 SYMPK PHGDH ARF1 RTRAF ASS1 TRIM2 PNMA8A PSMD8 AHSA1 RPLP1 TMX4 CANX SYNPO DDX42 SMS UFL1 BRD4 DNAJA2 ANXA6 SYT1 MAP2K4 DCD FKBP5 EEF1A2 CFDP1 RBM25 NNT SRSF3 EBNA1BP2 TBPL1 CNPY2 RTF2 LRWD1 PDCD11 ERCC3 LARS1 C9orf78 CRELD1 ACTBL2 INIP GMPS MYO5B DDX18 POLDIP3 RTF1 ATXN2 LIN7A SUPT16H RPL19 ADD3 PREP DDX24 NR3C1 YTHDC1 RPL31 RBM14 POLR2I LAMA1 DNAJB1 WDR5 SF3B5 KRT85 FKBP8 CRK USO1 MSH2 QKI STAT3 EIF4A1 GNL3 AKAP8L SATB1 PRPF6 UBE2E3 SAP18 POLR2D CAPRIN1 THOC3 RCOR1 MCRIP1 LRPAP1 DDX50 SBNO1 YTHDF3 ITPR1 SKP1 PSMD3 SNRNP70 CYRIA DMAP1 SRPK2 CAMKK2 XRN2 RPL5 ANK3 TUBA4A GCN1 PHC2 RPLP0 RPL22 USP24 DKC1 SAP30BP PGK1 TNPO1 SMAP2 NEFM SH3GL2 NGEF BAG6 RPL30 TBCK EIF3L NSFL1C CARNS1 UBR5 DDX23 BAHD1 ELOC NSA2 EIF4G3 ZBTB20 RTN4 MRE11 LMAN1 LEMD3 WDR47 HNRNPA2B1 XPO1 DSG1 PSMC1 SMU1 DYNC1LI2 RMDN3 POLR2A JUP PSMC2 HEATR1 WDR1 SQSTM1 NOMO1 LACRT DDX47 B3GLCT EIF6 SAMD9L COPG1 PAFAH1B3 MYH10 EIF3D UBE2N EPRS1 HNRNPL NOSIP SRP72 RPL29 CCAR1 ALB DIRAS1 LMAN2 NKIRAS1 RPL35A RPL27 INPP1 NPTN CALM1 PDIA3 CISD1 MAP1A RPRD2 CHD1 MBNL1 SAMHD1 NUDCD3 KPNA4 CLDN11 GCFC2 RSL1D1 RPL15 SNRPG PURA ABI2 ZNF24 RPL7A CD81 ERLIN2 DNAJC8 RHOC PRKAR2B GSN RSRC2 CHD1L PDXK TPM4 SCAF8 LIPE DYNLL2 ATP5PB RBM26 RAB35 GPHRB METTL3 RXRB RIF1 SIN3A ZNF800 DDX21 WDR75 HNF1B IQGAP1 PFKP NSD3 RICTOR TTC14 COX6B1 HADHA SNX1 SRP14 RPS4X CADPS2 CPNE3 NAGK ABHD14B CSTF1 MYEF2 NARS1 SLC32A1 NUP35 SLC25A4 CRIP2 CDYL2 PUM3 HPCAL1 GSK3B ERLEC1 SON DEK PSMA1 DDX27 NUP107 BRMS1L TPI1 PCMT1 HSPB1 AP2M1 GTF2E2 DNAH1 RAB3C CSTA RFX3 NOP10 USP5 GATD3 XRCC6 H1-2 MAPRE2 GPM6A GET4 HSPA4L AKR1E2 COPS4 DIS3 NOVA2 PPEF1 S100A7 ARHGDIB UBR7 RCN1 AMER2 RBM10 ATP2A2 SMARCC2 NAP1L5 MYO1D VIM SF3A1 HSP90B1 EPB41L3 EIF5 RBM4B FBXO2 FKBP2 CHD4 SEC23A DHX38 CDK18 ATP5F1B CDC73 UBQLN2 GAP43 DPF1 NUDCD2 HPF1 ZC3H14 MLF2 MBD2 RPS6KA2 PA2G4 RPL4 RECQL NUP62 FKBP3 BTAF1 COIL RBFOX3 GSTM3 GPS1 FBL YWHAE SPTAN1 KPNA1 ORC4 RPRD1B YY1 HDAC3 REXO4 H1-10 ARB2A ABR TAOK2 NCOR2 PMVK HSPA5 CLVS2 GDAP1 TARS1 PRMT1 PUF60 ATP1A4 AMPH RPL35 ARL8B ZNF283 MTDH RFC4 MED4 HCFC1 ERH SIRT2 FAM120B HAT1 SRSF6 UTP4 NOLC1 ILF2 PPIL2 CDK11B GUK1 WASHC4 NASP PGRMC1 COX6C SMARCD1 PRKRA GNA12 RANBP1 RPS29 RPS7 PELP1 RPS19 SMCHD1 STRAP DCTN1 C4orf50 TUBB4A SNRPA1 ASH2L DNTTIP2 ATP1A1 NCBP1 NAPB NUP50 TERF2IP CHD2 SLC4A1AP TLE4 ARPC5L AP2S1 DDX17 TRIM24 BAZ1B FASN PDE12 ACAA2 CAMK2B HSP90AA1 USP39 RPL14 CHAMP1 PNN MAD1L1 NUP85 PRKCSH HDAC1 UQCRC1 TERF2 PSMD5 TWF2 RTN3 CIRBP SACM1L SYNE2 NUMA1 PREPL PDHB MTREX DPF3 IRF2BP1 NBEA KRT78 PPA1 MED14 PDS5B TAOK3 TBL1XR1 NFYC IRF2BP2 RPL23A LEO1 CTR9 NUP153 EPC2 OPTN ACTG1 KRT2 GCLM RAN ADAR PHB2 USP7 MTA2 NCAM1 GAR1 NDRG1 DLK1 HNRNPM ATL1 THY1 CNRIP1 NOP2 STX1B SRSF10 NFASC POLR2C DIRAS2 KDM3B UBE4A PHIP WAPL DPYSL4 RPL34 VPS35 RANBP6 APEX1 POGZ RTKN HADHB P4HB CSTB RPL18A VARS1 FOXG1 IK UBA52 RBMX EIF2AK2 H4C2 DDX19A ETNPPL CBX5 SF3A3 PHF14 EMD U2AF2 SREK1 IMMT BHMT SMC1A CNN3 CORO1A RAPGEF6 RPL21 KIAA0513 IWS1 AKR1A1 MEF2C NUCLEOLIN MAPRE3 ARCN1 NAPG EIF4A3 PFN1 TIGD1 XAB2 SAR1A THOC2 SDAD1 GTF3C5 RDH11 ZMYM2 STUB1 GTF2I RPL8 GRIPAP1 COXFA4 WAC TBCB NAA38 WDR87 IPO5 PARP1 ESS2 PIAS1 XPC PNMA8B RPN1 RRS1 RBM15B DPF2 IMPDH2 UCHL3 DDX3Y TOMM70 SYNGR3 MAPK10 CNTN1 DNM1L ATIC PPIL4 RALA COPB2 KAT7 HDAC2 TMT1A H2AX FAM50A POU3F3 PSMC4 USP48 RBM5 SMN1 DHX9 SRSF9 SF3B2 S100A1 MROH2A RNMT HNRNPH2 RPA1 CDC37 CARHSP1 SRRM2 TRIM25 CWC22 EIF3E IDH3A SERPINB3 BIN1 LAS1L TOP1 ALDOC NACA PPP1R10 GRIA4 XRCC1 DDX6 ELMO1 CAMKV RPL32 FUBP3 ADD1 ABCD3 MDH2 PSMD12 ACTN4 DNMT1 NAP1L1 NUP37 TRAP1 H1-6 RANBP2 NPEPPS VAMP2 RPL12 WDR12 RPL7 EIF1AX DHX15 DNAJC6 CAMK2A NXF1 NEFH PNKP NR2C2 TCP1 RAB10 TUBB2B LDHA RPS6 FARSA WDR26 STXBP1 RPS23 CCT4 DOC2A HSCB MDH1 BAG5 HSPA12A CCT5 MLH1 RNASEH2C HACD3 SUN1 RBFOX1 NAMPT FLNC CNDP2 PMS2 DBN1 NDUFS7 MAPRE1 SFN GPM6B MDN1 ATP5F1C SCAI NIPBL PML XRCC5 NAP1L4 TBL3 AP2A2 ELP3 ANO8 PSMD9 FBXO38 MAP1B NACC2 RALGAPA2 GPATCH11 CFL2 CENPV LRSAM1 AHCTF1 EEF1B2 SYP SUPT4H1 MFAP1 YWHAG NOC4L CYFIP2 YEATS4 ATP5MF LIG3 PDHA1 LUC7L2 RGS10 FARSB TUBB2A VPS39 NCOA5 PPP2R1A PRDX2 TTLL12 XPO7 MAOB AHDC1 EIF3F COPG2 HP1BP3 G3BP1 NHP2 CHERP ADAP1 TSTD1 MAP1LC3A PACSIN1 SRSF4 SEC31A NUP155 ACOT8 NUP43 SRSF12 NCDN BROX ABHD6 ELAVL3 CMTR1 RPL38 NANS SMARCAD1 SCOC GSTP1 CRMP1 PQBP1 DNAJA1 SSU72 DBR1 RNPS1 GNL1 SH3GLB2 MORC3 ATAD5 GORASP2 NAPA FBXL17 NDUFS8 HNRNPF RPL13A HABP4 SEL1L CTNNBL1 SNRPD2 SNRNP27 ATP5PF GET3 PIGK TRIP12 ACLY TUBB3 HUWE1 NUP205 UBA2 HMOX2 SNW1 WBP11 ZNF326 EIF3G IFI16 HMG20A GTF2H1 TNR SNRPB AARS1 PTK2B SCD5 DLST CMAS NUBPL MNDA PIP4K2C PLRG1 RRP12 CLIC4 ING1 PRSS3 NUDCD1 INTS9 MAPK1 CHD5 PPP3CA U2AF1 KHSRP NKRF HK2 MTA1 AHNAK DAZAP1 PLEC NUP210 COX5A PHPT1 FOXK2 TMEM43 PBX1 MIA3 CHD6 NPLOC4 S100B NUDT11 SEC13 PRCC PPP1CB SSBP2 DDX39B SCD ATP9A BCAS2 RPL6 ARF4 EEF2 OGT MAP2K1 MNAT1 IGSF8 TLN1 TPPP RNF220 CUL1 CWF19L1 IDH2 RIC8A MOG TFIP11 CKMT1A COPS9 RPS8 BRWD1 FBXL16 PPIAL4F PHYHIP CDC5L DHX40 AK1 CBX7 INTS13 TOLLIP MAT2A CRNKL1 CNP SNX3 KARS1 RPL26 CUL4A ATP6V1B2 CBR1 SACK1H MAP2 TTN MAPT SLC1A3 RTCA ANP32E CBX3 NUDT21 STX6 GNB2 BRIX1 PPM1G HNRNPA0 MAG MYO5A BCL11A NFIX TBC1D15 PDE1B IPO9 RBM17 ZNF362 TUBA1A NEK10 AIMP1 HBA1 EIF3C RBM8A TF PRKCG EIF3I PES1 NUP98 ZFX PSMC5 MAT2B COL1A2 UCHL5 RALY CSNK2A1 ALDOA CORO1B KRT79 PABPC1L2A WDR43 FASTKD2 RAVER1 SERPINA3 RPL10 KRT1 PHF2 DNM1 RPLP2 PDIA4 MYL12B FAM169A YWHAQ PSIP1 KRT16 VPS26A EIF5A TXN ANP32B SF3B4 VTA1 SNAP91 PADI2 PPFIA3 PSMD4 ATP1A3 NIFK PUM1 COPS8 SAMD1 KLHL22 PHF6 LARP7 SUGT1 KPNA6 HSPH1 RBBP7 PURB GCLC SMARCB1 NOP56 SP1 RNF20 PTBP1 HSPA2 RPL13 RPS2 TXNDC5 DCTN2 RSF1 EIF4H ZNF431 PRDX3 DYNLL1 MAGOH TKT SRSF1 LMNB1 AP3B2 ANXA1 PFKL KRT5 PIP4K2B RPS18 MRFAP1 PAF1 KLHL42 ATP5F1D TBCD TBC1D8B VCP MLLT11 CAMK4 DDX1 OSTF1 XPOT RBM15 ALDH3A2 DYNC1H1 DNAH17 PRDX1 PYGB FYTTD1 ATP1A2 LMNB2 STK4 LSM6 NUP188 PTGES3 LONRF2 EPN1 SMC3 CDK7 MAU2 NAB2 DNTTIP1 NOS3 CSDE1 PPIL1 RPL28 PIN1 DDX5 DCLK2 HSPA9 GATAD2B CNOT1 RPS14 PPP4R3A GTF3C3 PDIA6 DNAJB11 DDX39A CZIB CFL1 LMNA ANKFY1 ZC3H4 UTP15 PSMD14 RBM12 SUB1 MYL6 CAND1 PPP2R5D NUP54 PAPSS1 GCA SPAG17 DRG1 SUGP1 SF3B6 DPYSL2 KLHL40 KHDRBS1 BBX NEGR1 MSH3 ZNF483 BASP1 PRDX5 FABP4 MYH9 SSRP1 SUPT5H ARID2 POLR2B PSMD6 CDK20 DBNL MYO1E RPL27A GID8 RAB1A COPB1 COPZ1 RPS24 TOP2B PTDSS1 GLUL TRIM33 MACROH2A2 WDR3 SAE1 PIP PCID2 FSCN1 AIP SPTBN1 PCSK1N CDC40 RACK1 PCBP1 ARPC3 RAE1 ABCF1 TMOD2 MT-CO2 SKIC8 H3-3B PPWD1 AATF DCUN1D5 TECR TBC1D17 NSUN5 GNB5 DPP10 ERP44 NDUFS1 PABPC1 TASOR HSPD1 RPL37A ZSCAN18 CYLC1 RBM22 ANK2 AP2B1 ZFR ELAVL1 KRT6B HLTF SNRPF SUMO1 PRPF8 NPM1 CAPZA1 UBAP2L RTCB HSD17B4 CRYL1 CAPG CAP1 PPP2CB YLPM1 RPA3 RNF170 IL2RB CEP57 SH3RF2 CAP2 SRRM1 AGFG1 RAP1GDS1 SHTN1 ENO2 SNAP25 SEH1L RPL36A-HNRNPH2 AP3B1 ALDH6A1 PSMD13 MGAT5 MAP6D1 GLS USP14 RAD50 PRPF40A CPSF6 RAI1 NELFB COPS5 EPM2AIP1 RBM19 VDAC1 ECPAS RPL11 CPSF1 SLC25A6 NACC1 UCHL1 SLC27A1 IFT57 EIF4A2 RPS10-NUDT3 ACTR2 BUB3 PNPLA6 PSPC1 RHOG HBA2 LANCL1 MPHOSPH8 KRT9 SIN3B NOL11 STAG2 ENY2 SAFB ATP6V1E1 PNMA1 PIP4K2A DDB1 FSIP2 CCT6A VPS13C CLU CSNK2B ARID1B OGFR PDS5A MACROH2A1 RBM39 TFAM PSAT1 ACIN1 SRPRB CHD7 NSF KIRREL2 MYT1L COPS3 CETN2 UBE2I CKB TOX4 KLF13 LRRC15 PNMA2 SLC25A3 GNAQ NOP14 CD2BP2 CELF2 SRSF11 ATP6V1A RBM27 PAFAH1B1 WDR82 FCSK USF2 HYOU1 SNRPD1 SAFB2 ACSL3 CLTA ACTR1A GBE1 H1-4 MOGS ATP5F1A RPL9 UQCRC2 RPS27 ERCC2 RBM12B BCL2L2-PABPN1 MID1IP1 TSR2 CRYM GLYR1 LSAMP CREBRF NUDT4 FTH1 RHBDD2 CCT2 TPR AKR1B1 COPS2 DCAF1 LYZ DDX41 CALR CENPF ARNT2 CRTC1 PRKCA HECW2 PROX1 LBR CHTOP POLR2J2 GTF2E1 MATR3 TIA1 SF3B1 PPIG RPS25 C5orf24 NUMBL UQCRB HSP90AB1 PPP2R2A PEA15 MACF1 SYNGR1 HAPLN2 PTBP2 NOP58 MTURN H1-3 ZMYND11 CSRP1 STAG1 RAD23B PRXL2A ZEB2 ADARB1 NSUN2 ARFGAP2 RPL24 PSD3 ZMYND8 LSM2 MAP4 PSMD11 FAM120A ILF3 ATP5PD TMEM209 TARDBP NUP160 H1-0 ITPR2 HSF1 H1-5 ACTL6B TP53RK ENOPH1 ISL2 INTS10 HNRNPA1 SFXN1 TAGLN3 ADGRV1 AIMP2 RPA2 ATN1 PFN2 RPS13 CMPK1 SND1 PSMC3 CCDC6 RCN2 SART3 AP3D1 DCLK1 PAXBP1 EHD3 CSTF3 FLG2 UBTF COX4I1 LUC7L3 AKAP8 ATP1B1 GFAP KTN1 BACC1 RBBP4 KRI1 PARN GTPBP4 SART1 LGALS9 ASPRV1 SLC25A12 PPME1 NTHL1 WNK2 TMEM201 COPS6 HBB GTF3C1 TUFM CRYAB RPS17 RPS16 PRPF38A MYO15A RAPSN FOXO1 MRTO4 CELF3 ZHX2 INTS3 RNH1 CYP46A1 RPS3A TRMT2A PDE1C ARX CCT8 NEFL RPS9 EIF3A SIK3 GPI CDK9 RPL23 RPS11 WDR18 EFTUD2 KMT2C RPL18 ARL3 KRT36 SLC1A2 DPYS QRICH1 PCIF1 SLC44A1 VPS26B PCYT1A STK32C AASDHPPT CCT3 PHB1 RPL3 KBTBD6 CELF4 CTSD HNRNPUL1 MSH6 DST HMGB1 BPTF SET SLC25A11 NEBL HNRNPUL2 PRPF31 PRP4K U2SURP TRNT1 PWP2 MBP SNRPE PRPF3 PPIH CS PLP1 DFFA PPFIA1 RPL36 ENO1 ATP5PO CAMK1 UBXN7 VAPA KRT17 DHX30 THRAP3 PSMD1 SUGP2 UBA6 HDGFL3 HRNR ATP6V0D1 UMOD ACOT7 PPP1R8 SLU7 ATRX LCMT1 SF3B3 LSM4 LRRC47 VCAN PON2 TRRAP NOL9 ATP6V1H TSC22D1 KDM5D NOP9 OLA1 NUCKS1 AQR PCNA HSPA8 SSB HMGN3 MTHFD1 SUPT6H RING1 SEC22B PBRM1 STEEP1 SRRT SPEN PAFAH1B2 PPIB MBD3 ENC1 TRIM28 NR1H2 CPSF7 NUP93 SNU13 SMARCA5 DSP PLEKHB1 C1orf198 ALYREF YWHAB HDLBP PHF5A HNRNPC ATXN1 EIF1 PCBP4 GYG1 ZMAT4 DDRGK1 EEF1A1 STAT1 PRPF4 CD9 ENPP6 TCF20 USP27X RCC1 CCAR2 UTP14A LSM3 PLPBP PRPF19 RPF2 DDX46 CKAP4 HK1 FIP1L1 SNRPB2 SF3A2 UGGT1 RARS1 TBR1 PSMD2 WTAP HMGA1 COPA FABP7 UBLCP1 ARID1A RPRD1A VPS29 NOL4 KIF2A TUBA8 KRT15 VSNL1 RPS6KA5 GLRX3 ABI1 INA CIC UBE2H CBX8 PRPF39 PSMD7 LDHB CREB1 BANF1 EEF1D SNX12 HNRNPA3 SLC25A5 TAF15 GNA11 GNAO1 SRSF2 ORC5 VAPB SGTA NOL6 COPE ZC3H11A SRP68 SYNE3 HNRNPD ZNF169 WRNIP1 AKAP9 NUP58 GALK1 APP ADNP NUP133 DPP9 HMGN4 ZEB1 LEMD2 THOC1 SOX10 DUSP3 NUP214 ANXA2 C6orf120 SNRNP40 LANCL2 SYN1 EIF3B KHDRBS2 LASP1 MIF DARS1 MSN H2BC14 NUBP2 OXCT1 SYNE1 SELENOH KPRP HNRNPR LUZP1 NDRG2 CLTC HMGN1 SCAF1 TAX1BP3 ACBD5 JMJD6 GANAB PRAF2 EEF1G SMARCE1 DNAH10 EEF1E1 CUL2 GYS1 IARS1 NCLN ANKH CTTN HNRNPK ZNF292 IQSEC1 NCOR1 ARHGDIA BOP1 MCTP2 COPS7A TLN2 TSLIG3B ARGLU1 TOR1AIP1 ARL6IP5 PRKDC SUN2 CDK5 ZC3H18 IPO7 UGT8 SNRNP200 ANXA5 CYLD PRKAA2 KDM1A SRP9 ZCCHC17 SNRPD3 RPN2 ZNF536 INF2 TSLIG3A RPS3
Column: pnas.2319091121.sd04.xlsx-PROTEOMES-AAAS

Paper: PMC11317567 (part 3 of 3)
